Paper: PMC7728858
Gene lists read by software from the paper's tables and supplementary files (Rummagene). Names were converted to human gene symbols, whatever the organism studied; row order is not kept.

Column: Table_3.XLSX-Top200genes-Gene_symbols
Caption: the 200 high-frequent genes of correctly precited transcriptomic profiles in the IV set (see **Supplementary Table S3**)  Click here for additional data file
Genes (188): ABHD6, ACAT2, ADGRE5, ADI1, ADO, ADRB2, ALDOC, ANO10, ARPP19, ATF1, ATF5, ATP1B1, ATP6V1D, AURKA, BAG3, BAMBI, BIRC5, BNIP3L, C2CD2L, C2CD5, CANT1, CASC3, CCDC86, CCDC92, CCNA2, CCNB1, CCNB2, CCND1, CCND3, CDC20, CDC25A, CDC45, CDCA4, CDK1, CDK4, CDK7, CDKN1A, CDKN1B, CEMIP2, CGRRF1, CHEK2, CNDP2, CRK, CSRP1, CYTH1, DCTD, DDIT4, DHDDS, DLD, DNAJB1, DUSP4, EIF5, EPB41L2, EPHB2, FHL2, FOXO4, GABPB1, GADD45A, GADD45B, GLRX, GNAI2, GNPDA1, GPER1, GRB10, GRN, GTPBP8, HMG20B, HMGCS1, HMOX1, HOXA10, HSD17B11, HSPA1A, HSPA8, HSPD1, IER3, IFRD2, IGFBP3, INPP1, INSIG1, ITGAE, ITGB5, JADE2, JMJD6, KCTD5, KDM5B, KEAP1, KIF14, KIF20A, KIF2C, KIF5C, LBR, LGMN, LOXL1, LSM5, MAN2B1, MCOLN1, MELK, MICALL1, MLLT11, MRPL12, MRPL19, MRPS16, MRPS2, MYC, MYO10, NET1, NFIL3, NFKBIA, NOSIP, NPC1, NPEPL1, NR2F6, NRIP1, NUP62, NUP85, NUSAP1, PCCB, PCMT1, PCNA, PDGFA, PDHX, PIK3R3, PLA2G15, PLK1, PNP, POLE2, POLR2I, PRPF4, PRSS23, PRUNE1, PSMB8, PTPN12, PUF60, PWP1, RAD9A, RAE1, RBKS, RBM34, RELB, RGS2, RNH1, RPIA, RPS6KA1, RRS1, SCAND1, SLC35F2, SMC4, SORBS3, SPAG7, SPR, SPTLC2, SSBP2, ST3GAL5, ST7, STIMATE, STUB1, STXBP1, SUV39H1, TCERG1, TIAM1, TIMELESS, TIMM9, TIPARP, TLE1, TMEM109, TMEM50A, TMEM97, TNIP1, TOP2A, TOR1A, TP53, TPM1, TRAK2, TSC22D3, TSEN2, TSPAN4, TUBB6, UBE2C, UBQLN2, UGDH, USP1, USP22, USP7, VAT1, WASHC4, WDTC1, XBP1, ZFP36

Column: Table_3.XLSX-PPIs_from_STRING-Gene_1
Caption: the 200 high-frequent genes of correctly precited transcriptomic profiles in the IV set (see **Supplementary Table S3**)  Click here for additional data file
Genes (91): ACAT2, ARPP19, ATF1, AURKA, BAG3, BIRC5, BNIP3L, CANT1, CASC3, CCNA2, CCNB1, CCNB2, CCND3, CDC20, CDC25A, CDC25B, CDC45, CDCA4, CDK1, CDK4, CDK7, CDKN1A, CDKN1B, CHEK2, CRK, DDIT4, DNAJB1, EPHB2, FHL2, FOSL1, FOXO4, GADD45A, GNAI2, GPER1, H2BC12, HMOX1, HSPA1A, HSPA8, HSPD1, IGFBP3, INSIG1, ITGB5, KIF14, KIF20A, KIF2C, KIF5C, LSM5, MAN2B1, MELK, MRPL19, MRPS16, MRPS2, MYC, NOTCH1, NPC1, NUP62, NUSAP1, PARP2, PCCB, PCNA, PDHX, PLCB3, PLK1, POLR2I, PRPF4, PSMB8, PUF60, PWP1, RAD9A, RAE1, RBKS, RBM34, RELB, RPS6KA1, RRS1, SMC4, STUB1, STXBP1, SUV39H1, TIMELESS, TIMM9, TLE1, TOP2A, TP53, TPM1, UBE2C, UBQLN2, USP1, USP7, VAT1, WDTC1

Column: Table_3.XLSX-PPIs_from_STRING-Gene_2
Caption: the 200 high-frequent genes of correctly precited transcriptomic profiles in the IV set (see **Supplementary Table S3**)  Click here for additional data file
Genes (87): ADRB2, ALDOC, AURKA, BAG3, BIRC5, CASC3, CCDC86, CCNA2, CCNB1, CCNB2, CCND1, CCND3, CDC20, CDC25A, CDC25B, CDC45, CDK1, CDK4, CDK7, CDKN1A, CDKN1B, CHEK2, DLD, DNAJB1, EPHB2, GABPB1, GADD45A, GADD45B, GNAI2, GRN, H2BC12, HMG20B, HMGCS1, HMOX1, HSPA1A, HSPA8, HSPD1, ITGAE, ITGB5, KDM5B, KEAP1, KIF14, KIF20A, KIF2C, LSM5, MELK, MRPL12, MRPS16, MRPS2, NFIL3, NFKBIA, NOTCH1, NUP85, PARP2, PCNA, PIK3R3, PLK1, POLE2, POLR2I, PRPF4, PRSS23, PSMB8, PUF60, RAD9A, RAE1, RBM34, RELB, RPIA, RRS1, SMC4, SORBS3, STUB1, SUV39H1, TCERG1, TIAM1, TLE1, TMEM97, TOP2A, TP53, TRAK2, UBE2C, USP1, USP22, USP7, VAT1, WDTC1, XBP1
